Gene lists read by software from the paper's tables and supplementary files (Rummagene). Names were converted to human gene symbols, whatever the organism studied; row order is not kept.

Genes (9): SNCA, LCN2, ACTB, SLC2A1, GFAP, YWHAQ, ITPR2, AQP4, SLC1A3
Column: 41598_2020_71329_MOESM1_ESM.docx-2-Gene_symbol
Caption: cells and media are summarized in tables showing the impact of p-value (Supplementary Table **S5**)  Supplementary Information

Paper: PMC7468111
